Paper: PMC11211470
Source: Rummagene, which extracts columns of genes from supplementary tables. Genes are given as human symbols even where the study used another organism, and not in the table's order.

Column: 41467_2024_48935_MOESM1_ESM.pdf-10-Unnamed_0; 41467_2024_48935_MOESM1_ESM.pdf-11-Unnamed_0
Genes (14): ADIPOQ, CXCL8, G0S2, IL1B, LEP, NAMPT, NLRP3, PLAUR, PPIA, PPP1R15A, PTGS2, SOD2, TNF, TREM1
